Source: Rummagene, which extracts columns of genes from supplementary tables. Genes are given as human symbols even where the study used another organism, and not in the table's order.

Genes (11): CDX2, BAX, GDF9, POU5F1, GAPDH, NLRP5, FASN, CAT, BMP15, BCL2, SOD2
Column: v1.xml-Table_1-Target_Genes

Paper: PMC13798950
